Paper: PMC11597810
Source: Rummagene, which extracts columns of genes from supplementary tables. Genes are given as human symbols even where the study used another organism, and not in the table's order.

Column: molecules-29-05471.nxml-Table_1-Receptor
Genes (8): TRPV3 TRPM8 TRPV4 TRPA1 TRPV1 TRPV2 CNR2 CNR1
